Paper: PMC10077704
Gene lists read by software from the paper's tables and supplementary files (Rummagene). Names were converted to human gene symbols, whatever the organism studied; row order is not kept.

Column: 12014_2023_9407_MOESM4_ESM.xlsx-Summary-Unnamed_1; 12014_2023_9407_MOESM6_ESM.xlsx-Note-Supplementary_Table_S6_ROC_analysis_of_biomarker_candidates_and_their_combination_to_discriminate_between_CRC_patients_and_healthy_controls; 12014_2023_9407_MOESM5_ESM.xlsx-Summary-Unnamed_1
Caption: in Fig. 3 (the full detail of analyses was in the supplementary data, Table **S4**)  Supplementary Table S4: The expression levels of six proteins in individual plasma samples in the study cohort determined by westernblotting
Genes (5): S100A8, C9, LRG1, SERPINA1, FN1

Column: 12014_2023_9407_MOESM3_ESM.xlsx-Note-Unnamed_5; 12014_2023_9407_MOESM3_ESM.xlsx-Protein_Description-Gene; 12014_2023_9407_MOESM3_ESM.xlsx-GO_AmiGO_2__15proteins-Unnamed_0; 12014_2023_9407_MOESM3_ESM.xlsx-DAVID_NM_vs_M-Unnamed_2; 12014_2023_Article_9407.nxml--Gene_Name
Caption: various GO classes (the full detail of analyses was in the supplementary data, Table **S3**)  Supplementary Table S3: Functional analysis of the differentially expressed plasma proteins in CRC patients
Genes (14): PPBP, LRG1, C1QC, HP, HBB, S100A8, HSP90B1, C4A, SERPINA1, ORM1, FN1, C4B, APOC3, C9

Column: 12014_2023_9407_MOESM2_ESM.xlsx-MARS14_FT_2_peptides-Gene_Name; 12014_2023_9407_MOESM2_ESM.xlsx-MARS14_FT_Protein_summary-Unnamed_1
Caption: The full detail of quantitative proteomics analyses is shown in the supplementary data, Table **S2**  Supplementary Table S2: Label-free Quantitative MS
Genes (75): APCS, SERPINA4, AGT, AMBP, AHSG, PLG, APOB, ITIH4, C2, F2, FGG, C8G, HSP90B1, KRT9, CP, HPX, APOE, KNG1, C8A, CA1, SERPIND1, CFB, C4B, C8B, C6, APOC3, PGLYRP2, RBP4, C1S, PON1, C1QC, VTN, KLKB1, SERPINA3, CFI, SERPINA6, PPBP, SERPINC1, SERPINF2, FCN3, S100A8, APOC2, FN1, CLEC3B, ITIH2, GSN, C4A, C5, CFH, C9, LUM, AZGP1, SERPINA7, CPN2, KRT1, APOH, APOA4, C1R, GC, A1BG, C7, B2M, IGFALS, ITIH1, LRG1, SERPING1, FGB, SERPINF1, AFM, HRG, C3, FGA, CLU, ATRN, FBLN1

Column: 12014_2023_9407_MOESM2_ESM.xlsx-MARS14_Elute_2_peptides-Gene_Name; 12014_2023_9407_MOESM2_ESM.xlsx-MARS14_Elute_Protein_summary-Unnamed_1
Caption: The full detail of quantitative proteomics analyses is shown in the supplementary data, Table **S2**  Supplementary Table S2: Label-free Quantitative MS
Genes (15): C4BPA, FGA, A2M, HBB, APOA1, FGG, APOA2, C3, HP, SERPINA1, TF, FGB, ORM1, ALB, HBA1
